Paper: PMC8606161
Source: Rummagene, which extracts columns of genes from supplementary tables. Genes are given as human symbols even where the study used another organism, and not in the table's order.

Column: peerj-09-12395-s003.xlsx-Table_S3-Unnamed_2
Caption: We assembled total RNA from peripheral blood from eight loggerhead turtles (**Table S1**)  Supplemetary Figures  Click here for additional data file
Genes (6): PRDX1, PRDX3, PRDX5, PRDX6, TXN, TXNIP
